Source: Rummagene, which extracts columns of genes from supplementary tables. Genes are given as human symbols even where the study used another organism, and not in the table's order.

Genes (37): ITGB5, PTN, YWHAZ, KPNB1, CLTC, CDC42, CRMP1, ATXN1, MAPK1, SUMO1, PPP2CA, EWSR1, CSK, HDAC1, DYNLL1, GAPDH, TUBB, EGFR, FLNA, PARD3, RPS6KA5, CREBBP, YWHAH, FOXO1, NFKBIA, APP, SMAD4, TNFRSF1A, CDK5, YWHAB, EP300, PRKCB, APEX1, HSP90AA1, TDG, CSNK2A1, SNAP25
Column: pone.0040498.s009.pdf-0-Gene_symbol
Caption: **Table S5**  Genes in the hub network significantly correlated with AD progression according to MMSE sore or NFT score. P< = 0.05 is considered significant. Genes correlated with both MMSE and NFT scores are shown in bold.(PDF)  Click here for additional data file

Genes (37): YWHAH, PARD3, CCNH, GAPDH, APP, YWHAZ, NFKBIA, JUN, EEF1G, APEX1, PSMD11, PRKCB, TSG101, FLNA, BRCA1, KPNB1, RTN4, MAPK1, CSK, SNAP25, EP300, HSPA8, CREBBP, EEF1A1, PTN, FOXO1, UBC, FYN, DYNLL1, ITGB5, TDG, CRMP1, SMAD5, FN1, EWSR1, CLTC, COPS5
Column: pone.0040498.s009.pdf-0-Gene_symbol_1

Genes (34): CCNH, PXN, MAP2K1, EIF5, SMAD1, HNRNPK, CTBP1, EEF1G, FN1, PTMA, COPS5, U2AF2, FYN, KAT2B, PCNA, TSG101, MCM7, JUN, RGS2, BRCA1, HSPA8, UBC, PEBP1, SMAD5, GSK3B, CDK2, EEF1A1, SNCA, STAT1, RTN4, SHC1, CALM1, PSMD11, PDGFRB
Column: pone.0040498.s009.pdf-1-MAP3K14

Genes (34): MAP2K1, MAP3K14, HDAC1, PCNA, KAT2B, CSNK2A1, PDGFRB, SHC1, HNRNPK, PPP2CA, ATXN1, RPS6KA5, PXN, CTBP1, EGFR, YWHAB, PEBP1, PTMA, RGS2, SNCA, GSK3B, STAT1, CDK5, TUBB, SUMO1, CALM1, SMAD1, HSP90AA1, SMAD4, EIF5, U2AF2, CDK2, MCM7, CDC42
Column: pone.0040498.s009.pdf-1-TNFRSF1A

Genes (31): XRCC6, CDC42, DYNLL1, MAPK1, GAPDH, PRKCA, EEF1A1, ACTB, CRMP1, YWHAH, HSP90AA1, APP, HSPA1A, SNCA, DNM1, FLNA, SNAP25, RTN4, YWHAG, YWHAQ, CLTC, MAP2K1, PEBP1, YWHAZ, DLG4, PCBP1, HSPA8, TUBA4A, YWHAB, MAPT, HNRNPK
Column: pone.0040498.s008.pdf-0-plaque
Caption: **Table S4**  Genes in the hub network constituting amyloid plaques or neurofibrillary tangles according to previous proteomics studies. Genes within both categories are indicated by bold font.(PDF)  Click here for additional data file

Genes (13): GAPDH, HNRNPK, EEF1A1, MAPT, UBC, SNCA, HSPA8, ACTB, DNM1, TUBB, MAPK1, CLTC, TUBA4A
Column: pone.0040498.s008.pdf-0-tangle

Genes (36): APEX1, ESR1, AKT1, PIK3R1, SNCA, NFKBIA, TUBB, EP300, MAPT, TNFRSF1A, SMAD3, XRCC6, HTT, EGFR, PLCG1, AR, EEF1A1, GAPDH, YWHAZ, CASP8, ATXN1, UBE2I, IRS1, HDAC1, HSPA1A, NR3C1, FOXO1, APP, FYN, CDK5, LRP2, CSK, BAG3, SOS2, HMGB1, GSK3B
Column: pone.0040498.s010.pdf-0-ALZ
Caption: **Table S6**  Genes in the hub network associated with genetic risk (ALZgene database) and aging (GenAge database). Genes within both categories are indicated by bold font.(PDF)  Click here for additional data file

Genes (28): PDGFRB, HSP90AA1, GSK3B, NR3C1, AR, LRP2, PRKCA, RB1, NFKBIA, CDC42, ESR1, STAT3, HSPA8, SUMO1, IRS1, YWHAZ, BRCA1, JUN, APP, UBE2I, PRKDC, SHC1, APEX1, HSPA1A, PCNA, MAPT, MAPK3, PIK3R1
Column: pone.0040498.s010.pdf-0-AGING

Genes (18): RAF1, RIPK2, BCR, PRKCZ, CSK, MAPK8, CDK5, MAPK3, MARK4, PRKCD, RIPK1, MAP3K7, AKT1, IKBKB, MAP3K3, IKBKE, RIPK3, CHUK
Column: pone.0040498.s006.pdf-0-Kinase
Caption: **Table S2**  Enrichment of kinase substrates in the perturbed subnetworks. The analysis was performed by a web tool named KEA (kinase enrichment analysis). The subnetwork in each of the six brain regions was submitted to KEA and the enrichment p-values of the kinases were returned. Only kinases with p-values <0.01 in at least 3 brain regions were selected.(PDF)  Click here for additional data file

Genes (119): PPP2CA, BRCA1, PSME3, SNCA, SMAD1, ATP5F1B, NFKBIA, ITGB5, RIMS1, ACTB, HNRNPK, DLG4, BCL2, RPS6KA2, RTN4, RAN, CSNK2A1, BACE2, PCNA, HSPA1A, FHL2, TUBA4A, TRIP6, CASP8, DYNLL1, CLTC, UBC, FOXO1, EEF1A1, SNAP25, PIK3R1, MAPK3, MCM7, CALM1, BAG3, SQSTM1, MAPT, ENO2, UBE2I, PRKCB, PLCG1, SP1, CAMK2B, CBL, PSMD1, ID2, SMAD3, PSMF1, PGAM1, FN1, PFKM, PSMD8, APP, FYN, SMAD4, RAF1, CTBP1, IRS1, TUBB, GSK3B, CDK2, DNM1, TNFRSF1A, EGFR, MAP3K14, NSF, PSMD11, SHC1, PXN, FLNA, TGFBR1, KAT2B, ALDOA, PCBP1, CASP7, U2AF2, RPS6KA5, PSMB4, GAPDH, CSK, PRKCZ, PSMA1, SMAD9, PSMD4, SOS2, PDGFRB, SYK, SYT1, TSG101, ARRB1, BMPR1B, RACK1, EP300, AKT1, MAP2K1, ATP6V1E1, HDAC1, HSP90AA1, MAPK1, COPS5, SMAD5, UBQLN4, CALM3, PEBP1, YWHAQ, CDK5, HSPA8, TGFBR2, RB1, YWHAB, EIF5, EEF1G, ATXN1, IKBKB, YWHAH, CAMK2D, YY1, CREBBP, YWHAZ
Column: pone.0040498.s011.xlsx-Table_S7_A_3_stages-Unnamed_2; pone.0040498.s011.xlsx-Table_S7_A_3_stages-Unnamed_8; pone.0040498.s011.xlsx-Table_S7_A_3_stages-Unnamed_17
Caption: **Table S7A**  A) Dys-regulation of the hub genes at three stages, including aging, intermediate stage with “healthy” neurons in AD specific environment, and late stage AD. Gene dys-regulation is presented by–log(p-value). Up-regulation is indicated by positive values and down-regulation is indicated by negative values. Significantly dys-regulated genes (p<0.01) are marked as red for up-regulation or green for down-regulation. B) Dys-regulation of genes in two microarray studies focused on the comparison NFT-bearing and NFT-free neurons. 63 genes in the perturbed subnetworks of the six brain regions were found dys-regulated in the Kramer 2008 study, including 7 hub genes as indicated by color-filled cells (red for up-regulation and green for down-regulation), The corresponding dys-regulation of these 63 genes in the six brain regions is provided as a reference. In another study (GSE4757), only a small number of dys-regulated genes were found, and the two dys-regulated hub genes are listed. C) Critical hub genes involved in survival signaling. The evidence for supporting the selection is provided, including the constituents of amyloid or tangle, correlation with AD progression based on MMSE or NFT score, genetic risk (ALZgene) and aging-related genes. Genes marked as red are discussed in the main text.(XLSX)  Click here for additional data file

Genes (65): PICALM, TASP1, ATXN2, KLC1, GNB5, GABARAPL1, SCG2, EEF1E1, FOXO1, IRS1, ELOC, SUB1, CITED1, NSG1, DYNC1I1, UBQLN4, RPA3, STXBP6, MRPS12, RPA1, HSPA9, CADM1, NCALD, SIK2, DTNA, PPP3CA, PDGFRB, ATP5F1B, LRPAP1, RGS7, PTK2, PRPF38B, TAC1, IGF1R, EIF4ENIF1, STAT4, NFKBIA, POLR2K, PDCD6, EPB41L3, FH, ITSN1, CHGB, SNAP25, COMMD1, NKTR, SOX5, TXNDC9, MDH2, ATP6V1G2, PTPN5, UQCRC2, CELF2, SLC8A1, EID2, PFDN4, MKKS, PPP2CA, SND1, UGP2, NOTCH2, NRXN1, RAF1, ITSN2, TJP1
Column: pone.0040498.s011.xlsx-Table_S7_B_NFT_array-Unnamed_1

Genes (29): MAP3K14, FLNA, CALM1, KAT2B, ESR1, CREBBP, YWHAZ, FN1, APP, PIK3R1, FYN, PLCG1, EP300, CSK, SOS2, MAPT, GAPDH, HDAC1, TNFRSF1A, ITGB5, CASP8, CASP7, NR3C1, AR, NFKBIA, FOXO1, PXN, PPP2CA, GSK3B
Column: pone.0040498.s011.xlsx-Table_S7_C_critical_genes-Table_S7_C

Paper: PMC3398025
